Paper: PMC4666521
Source: Rummagene, which extracts columns of genes from supplementary tables. Genes are given as human symbols even where the study used another organism, and not in the table's order.

Column: bmi-10-2015-103.nxml--GENES
Caption: cohort of patients (n = 84), none of the genes persisted in multivariate analysis (**Table 5**)  Univariate and multivariate analysis in relation to RFS among 84 ERα (+) and node (−) breast cancer patient samples from public data setsHAZARD RATIOGATA3NTN4SLC7A8MLPHENPP1LAMB2PLAT
Genes (7): ENPP1 SLC7A8 GATA3 PLAT MLPH NTN4 LAMB2
